Paper: PMC8180149
Source: Rummagene, which extracts columns of genes from supplementary tables. Genes are given as human symbols even where the study used another organism, and not in the table's order.

Column: 12891_2021_Article_4398.nxml--Gene
Caption: PCR System and SYBR Green reagents (Applied Biosystems). The messenger RNA (mRNA) levels of NOX**1**  Primer sequences used for polymerase chain reactionNOX1NOX4Type I collagenType III collagenMMP-2TIMP-1TIMP-2IL-6GAPDH
Genes (6): GAPDH NOX1 TIMP1 NOX4 IL6 MMP2
